Gene lists read by software from the paper's tables and supplementary files (Rummagene). Names were converted to human gene symbols, whatever the organism studied; row order is not kept.

Genes (5): BAX LCN2 PCNA PECAM1 PTPRC
Column: 13287_2023_3577_MOESM1_ESM.docx-1-Target
Caption: Waltham, MA, USA, according to the manufacturer’s instructions. cDNA was synthesized from total RNA (**1**)  Additional file 1:Table S1 Primer sequences used for qRT-PCR. Table S2 Information on the antibodies used for immunohistochemical staining. Table S3 Information on the antibodies used for immunoblotting

Paper: PMC10763307
